Source: Rummagene, which extracts columns of genes from supplementary tables. Genes are given as human symbols even where the study used another organism, and not in the table's order.

Genes (106): ABL1, ACVR1, ACVR1B, APBB1, APBB2, APC, ATM, ATR, BCAR1, BCL3, BCL6, BRCA2, CAND1, CASP3, CASP6, CASP7, CAV1, CCL2, CDC7, CDK2, CDK2AP1, CDT1, CHMP1A, COPS3, CREBBP, CTNNB1, CUL1, CUL2, CUL3, CUL4A, CUL4B, CUL5, DAB2, DLG1, E2F2, E2F6, EGFR, ELAVL1, EP300, ERCC5, ESR2, FBXW7, FOXC1, FYN, H2AX, HNF4A, HSPA1A, IL1A, IL1B, IL6R, LIF, LIG4, LSM10, LSM11, MAP2K1, MAPK8, MDM2, MRE11, MUL1, MYO16, NABP1, NCK1, NEDD4, OSM, PPARG, PPP2CA, PRKDC, PTPN3, PTPRC, RAD23B, RASA1, RASSF1, RB1, RBX1, SCRIB, SDF4, SFN, SGSM3, SHC1, SLBP, SMAD3, SMARCA4, SMC3, SOCS3, SOD2, SPTAN1, SRC, STAT1, TERF1, TGFB1, TGFBR1, TP53, TP53BP2, TRIM35, TTK, UBE2A, UBE2F, UBE2L3, UBE2M, VCAM1, WRN, YWHAB, YWHAE, YWHAG, YWHAQ, YWHAZ
Column: oncotarget-07-58483-s002.xlsx-Sheet1-Unnamed_1

Paper: PMC5295445
